Source: Rummagene, which extracts columns of genes from supplementary tables. Genes are given as human symbols even where the study used another organism, and not in the table's order.

Genes (165): ACKR3 ACTB AGER AKT1 AKT2 ALPL ANXA1 ANXA2 ARPIN ATG7 AZU1 BST1 C1QA C3 C3AR1 C5AR1 CAMP CARD11 CASP1 CAT CCDC25 CCL2 CCL3 CCL4 CCL5 CD177 CD40LG CD44 CD93 CDH1 CEACAM3 CFB CFP CFTR CLEC4E CLEC6A CLEC7A CPPED1 CREB5 CRISPLD2 CSF3 CSF3R CTSC CTSG CXCL1 CXCL2 CXCL8 CXCR1 CXCR2 CXCR4 CYBB CYP4F3 DDIT4 DECR1 DEFA3 DNASE1 DYSF ELANE ENO1 ENTPD4 EPCAM F2RL2 F3 FCAR FCGR2B FCGR3B FGL2 FN1 FPR1 FPR2 G0S2 GSDMD H2AX H3C14 HIF1A HMGB1 HPSE HRG HSPE1 IL17A IL1B IL33 IL33R IL36RN IL5 IL6 ILK IRAK4 IRF1 ITGAM ITGB2 KCNJ15 KCNN3 KDM6A KLF2 LAMP2 LDLR LILRB2 LPAR3 LYZ MAPK1 MAPK14 MAPK3 MAPK7 MCOLN3 MGAM MME MMP9 MNDA MPO MTOR MYD88 NFE2L2 NFIL3 NFKB1 NLRP3 NOX4 ORAI1 P2RX1 PADI4 PARVB PDE4B PF4 PIK3CA PIK3CG PINK1 PKM PPARGC1A PROCR PRTN3 PTAFR PTGER2 RIPK1 RIPK3 S100A12 S100A8 S100A9 S1PR2 SELP SELPLG SGK1 SIGLEC14 SIGLEC5 SLC22A4 SLC25A37 SPP1 SRC STAT3 SUCNR1 SYK TECPR2 THBD TIMP1 TKT TLR2 TLR4 TLR7 TLR8 TLR9 TNF TNFAIP3 TNFRSF10C VIM WASL ZEB1
Column: ADVS-12-e07867-s001.csv--NET_177

Genes (191): ACTB ACTG1 AGER AKT1 AKT2 AKT3 AQP9 ATG7 AZU1 C3 C5 C5AR1 CAMP CASP1 CASP4 CLCN3 CLCN4 CLCN5 CLEC7A CR1 CR1L CTSG CYBA CYBB ELANE FCGR1A FCGR2A FCGR3A FCGR3B FGA FGB FGG FPR1 FPR2 FPR3 GP1BA GSDMD H2AB1 H2AB2 H2AB3 H2AC1 H2AC11 H2AC12 H2AC13 H2AC14 H2AC15 H2AC16 H2AC17 H2AC18 H2AC19 H2AC20 H2AC21 H2AC25 H2AC4 H2AC6 H2AC7 H2AC8 H2AJ H2AL3 H2AX H2AZ1 H2AZ2 H2BC1 H2BC10 H2BC11 H2BC12 H2BC12L H2BC13 H2BC14 H2BC15 H2BC17 H2BC18 H2BC21 H2BC26 H2BC3 H2BC4 H2BC5 H2BC6 H2BC7 H2BC8 H2BC9 H2BK1 H2BW1 H2BW2 H3-3A H3-3B H3-4 H3-5 H3C1 H3C10 H3C11 H3C12 H3C13 H3C14 H3C15 H3C2 H3C3 H3C4 H3C6 H3C7 H3C8 H4C1 H4C11 H4C12 H4C13 H4C14 H4C15 H4C16 H4C2 H4C3 H4C4 H4C5 H4C6 H4C7 H4C8 H4C9 HAT1 HDAC1 HDAC10 HDAC11 HDAC2 HDAC3 HDAC4 HDAC5 HDAC6 HDAC7 HDAC8 HDAC9 HMGB1 IGH ITGA2B ITGAL ITGAM ITGB2 ITGB3 MACROH2A1 MACROH2A2 MAP2K1 MAP2K2 MAP3K7 MAPK1 MAPK11 MAPK12 MAPK13 MAPK14 MAPK3 MPO MTOR NCF1 NCF2 NCF4 NFKB1 P3R3URF-PIK3R3 PADI4 PIK3CA PIK3CB PIK3CD PIK3R1 PIK3R2 PIK3R3 PLCB1 PLCB2 PLCB3 PLCB4 PLCG1 PLCG2 PPIF PRKCA PRKCB PRKCG RAC1 RAC2 RAF1 RELA SELP SELPLG SIGLEC9 SLC25A31 SLC25A4 SLC25A5 SLC25A6 SRC SYK TLR2 TLR4 TLR7 TLR8 VDAC1 VDAC2 VDAC3 VWF
Column: ADVS-12-e07867-s004.csv--KEGG_NET

Paper: PMC12499506
